Gene lists read by software from the paper's tables and supplementary files (Rummagene). Names were converted to human gene symbols, whatever the organism studied; row order is not kept.

Genes (63): GREB1 TMEM255B KRABD3 THRAP3 ARHGEF35 GFM2 NACAD ARHGAP18 GALNTL5 CC2D2A CCDC120 SLC22A14 CAMK2A RGL2 RUBCN ZNF197 TAP2 CFAP119 DNAH8 STAB1 PRSS16 CLIC6 AK2 AKAP12 TNRC18 FRMD1 NBPF10 FAM86B2 SRPK3 DOCK9 LURAP1L CNN2 PASD1 SPATA31A7 SNED1 AGAP6 COL5A3 KRTAP2-2 AHNAK2 MICAL2 SPATA31A3 SUCLG2 PAGE2 COL6A3 PTPN23 MPP1 WDR1 AFTPH CNTNAP3B CLIP4 FAM90A26 NUTM2B HAVCR1 KRTAP5-5 FAXDC2 MED23 ABCC10 BTN1A1 ATN1 JMY CLEC18C MACF1 CSF3R
Column: elife-32451.nxml--Gene
Caption: variants were identified, out of which four lie within the Chr. 5 IBD region (**Table 1**)  List of homozygous variants identified by Whole Exome SequencingAK2THRAP3CSF3RMACF1NBPF10GREB1CLIP4AFTPHCOL6A3SNED1SLC22A14ZNF197PTPN23STAB1SUCLG2KIAA0226FAM90A26PWDR1CC2D2AGFM2JMYCAMK2AC5orf4HAVCR1BTN1A1PRSS16TAP2RGL2DNAH8ABCC10ARHGAP18MED23AKAP12FRMD1TNRC18NACADARHGEF35KRBA1GALNTL5FAM86B1|FAM86B2FAM86B2REXO1L1LURAP1LFAM75A3FAM75A4CNTNAP3BAGAP6FAM22BKRTAP5-5MICALCLATN1DOCK9FAM70BAHNAK2IGHV3-48C16orf93CLEC18CKRTAP2-2CNN2COL5A3CD97CLIC6CCDC120PAGE2PASD1SRPK3MPP1

Paper: PMC5963920
